Gene lists read by software from the paper's tables and supplementary files (Rummagene). Names were converted to human gene symbols, whatever the organism studied; row order is not kept.

Genes (12): VCAM1, ALCAM, THY1, CD151, CD19, CD34, CD14, NGFR, PTPRC, ENTPD1, CD44, NT5E
Column: main.nxml--Marker
Caption: putative chondrogenic surface markers correlated significantly with the production of GAG by SF cells (**Table 3**)  Spearman correlation coefficient values for the correlation between chondrogenic outcome (GAG/DNA and histology scores) and baseline expression of genetic and surface markersrGenetic markersSOX9COL2A1ACANFRZBCOL10A1ALK1Surface markerCD49cCD166CD39CD271CD73CD90CD105CD14CD34

Genes (12): ALCAM, NT5E, ACAN, FRZB, COL2A1, COL10A1, THY1, CD34, CD14, NGFR, SOX9, ENTPD1
Column: main.nxml--Unnamed_0

Paper: PMC9718259
